Paper: PMC9006169
Gene lists read by software from the paper's tables and supplementary files (Rummagene). Names were converted to human gene symbols, whatever the organism studied; row order is not kept.

Column: Table1.XLSX-RRA_analysis-Gene_name
Caption: Click here for additional data file
Genes (134): ADH1B, AHNAK2, ALX1, ANO9, ARNT2, ARPC1B, ATP13A5, BACE2, BAMBI, BARD1, BBS12, BCL2A1, C3orf52, CCL27, CDHR1, CERS6, CHP2, CHST11, CLDN1, CLDN8, CRACD, CTSB, CTXND1, CYP3A5, CYP3A7-CYP3A51P, CYP4B1, CYP4F12, DAAM1, DCD, DEGS1, DLG2, DLG5, DUSP4, EDNRB, EFNA4, EMP3, EPCAM, EPPK1, ETV5, EXPH5, F3, FCGBP, FGFR2, FOSL1, GAN, GIPC2, GJB1, GMPR, GPM6B, GPR143, GPR19, GYG2, HLF, HOOK2, IL37, KCNN2, LAMB4, LANCL3, LGALS3BP, LRP4, MARCKSL1, MIA, MLANA, MLPH, MMP1, MOK, MYO5A, NABP1, NFKBIE, NICOL1, NPL, NPY1R, OSTM1, PAIP2B, PAMR1, PCTP, PDZD2, PHACTR1, PHLDA1, PIP, PLAGL1, PLAT, PLLP, PLOD3, PLP1, PMEL, POU2F3, PRAME, PTPN13, PTPN21, PTPN3, PTPRF, QPCT, RAB27A, RAB32, RALGDS, RERGL, RGS1, RGS20, RORA, RTP4, RUBCNL, S100A8, S100A9, S100B, SCEL, SCGB1D2, SCGB2A1, SCGB2A2, SERPINE2, SGCG, SLC25A33, SLC27A6, SLC45A2, SNCA, SNX10, SOX10, STARD3NL, STXBP1, SYT8, TIGAR, TMEM140, TMEM254, TNNI2, TRIB2, TSPAN8, TUBB4A, TUFT1, TYR, UPP1, WARS1, WIF1, WIPI1, ZBTB16

Column: Table1.XLSX-Univariate_cox_regression-Up_regulated_genes_in_RRA_analysis
Caption: Click here for additional data file
Genes (65): ALX1, ARNT2, ARPC1B, BACE2, BAMBI, BBS12, BCL2A1, CHST11, CTSB, DUSP4, EDNRB, EMP3, ETV5, FOSL1, GJB1, GMPR, GPM6B, GPR143, GPR19, GYG2, KCNN2, LGALS3BP, MARCKSL1, MIA, MLANA, MLPH, MMP1, MOK, MYO5A, NABP1, NFKBIE, NICOL1, NPL, OSTM1, PHACTR1, PHLDA1, PLAT, PLOD3, PLP1, PMEL, PRAME, QPCT, RAB27A, RAB32, RGS1, RGS20, RTP4, S100A8, S100A9, S100B, SERPINE2, SLC25A33, SLC45A2, SNCA, SNX10, SOX10, STARD3NL, STXBP1, TIGAR, TMEM140, TRIB2, TUBB4A, TYR, UPP1, WIPI1

Column: Table1.XLSX-Univariate_cox_regression-Down_regulated_genes_in_RRA_analysis
Caption: Click here for additional data file
Genes (64): ADH1B, AHNAK2, ANO9, ATP13A5, BARD1, C3orf52, CCL27, CDHR1, CERS6, CHP2, CLDN1, CLDN8, CYP3A5, CYP3A7-CYP3A51P, CYP4B1, CYP4F12, DAAM1, DCD, DEGS1, DLG2, DLG5, EFNA4, EPCAM, EPPK1, EXPH5, F3, FCGBP, FGFR2, GAN, GIPC2, HLF, HOOK2, IL37, LAMB4, LANCL3, LRP4, NPY1R, PAIP2B, PAMR1, PDZD2, PIP, PLAGL1, PLLP, POU2F3, PTPN13, PTPN21, PTPN3, PTPRF, RALGDS, RERGL, RORA, SCEL, SCGB1D2, SCGB2A1, SCGB2A2, SGCG, SLC27A6, SYT8, TMEM254, TNNI2, TSPAN8, TUFT1, WIF1, ZBTB16
